Paper: PMC7761897
Gene lists read by software from the paper's tables and supplementary files (Rummagene). Names were converted to human gene symbols, whatever the organism studied; row order is not kept.

Column: genes-11-01456.nxml--Protein
Caption: combined have issued PGx dose recommendations covering more than 50 drugs and 21 genes (**Table 1**)  Characteristics of pharmacogenes in CPIC and DPWG guidelines. Related drugs are all drugs with dose recommendations. A drug can be related to multiple genes and therefore counted more than once. The locus size and the number of known rare variants (the number of variants with a minor allele frequency < 1% in an aggregated population, including singletons) are extracted from Gnomad (GRCh38). Part of the locus defined as complex is the percentage of the locus defined as a repeat or segmental duplication extracted from UCSC browser (https://genome.ucsc.edu). CPIC: Clinical Pharmacogenetic Implementation Consortium, DPWG: Dutch Pharmacogenetics Working GroupDPWGCACNA1SCFTRCYP2B6CYP2C9CYP2C19CYP2D6CYP3A5CYP4F2DPYDFACT. V LEIDENG6PDHLA-AHLA-BIFNL3IFNL4NUDT15RYR1SLCO1B1TPMTUGT1A1VKORC1
Genes (20): CACNA1S, RYR1, G6PD, CFTR, VKORC1, CYP2C19, DPYD, CYP2C9, HLA-A, SLCO1B1, IFNL4, CYP2B6, CYP3A5, CYP2D6, UGT1A1, CYP4F2, IFNL3, TPMT, NUDT15, HLA-B
